Paper: PMC7984964
Gene lists read by software from the paper's tables and supplementary files (Rummagene). Names were converted to human gene symbols, whatever the organism studied; row order is not kept.

Column: CTI2-10-e1266-s001.docx-1-Name_for_TES_Panels
Caption: fulfilling the designated clinical inclusion criteria were identified as eligible for final analysis (Figure **1**)  Click here for additional data file
Genes (35): TICAM1 MCEE APC FAS TRMU C8G IFNGR2 MCM4 SLC6A20 ACADSB SLC7A7 SUCLG1 CTSC CYBA AIRE CDKL5 TYK2 SOX9 IL12B ADK OTC WAS IL2RG GFI1 C3 TNFRSF4 SGSH SLC6A8 FPR1 SEMA3E PSMB8 MAOA ATG16L1 MKKS SLC7A9

Column: CTI2-10-e1266-s001.docx-1-Name_for_TES_Panels_1
Caption: fulfilling the designated clinical inclusion criteria were identified as eligible for final analysis (Figure **1**)  Click here for additional data file
Genes (35): APC SUOX MALT1 SGSH IL12B TYK2 HGD RFX5 HCFC1 CYBA SOX9 ATG16L1 NFKBIA BCKDHA ADA LIG4 ACSF3 C7 SEMA3E SLC6A20 GNMT IVD C3 PSMB8 MMAA TNFRSF4 TRMU FAS GNS QDPR RAG1 CTSC CD3G FPR1 MKKS

Column: CTI2-10-e1266-s001.docx-1-Name_for_TES_Panels_2
Caption: fulfilling the designated clinical inclusion criteria were identified as eligible for final analysis (Figure **1**)  Click here for additional data file
Genes (36): MALT1 HLCS FAS SOX9 GNS SUOX ACSF3 ADA TRAF3IP2 HLA-DQB1 GNMT AR LIG4 QDPR STAT5B CD3G MVK SEMA3E HCFC1 MKKS IL17F CFHR2 BCKDHA NFKBIA HGD RFX5 C7 RET RAG1 IVD FPR1 TRMU MMAA IL1RN TYK2 TNFRSF4

Column: CTI2-10-e1266-s001.docx-1-Genes_involved_in_the_panel
Caption: fulfilling the designated clinical inclusion criteria were identified as eligible for final analysis (Figure **1**)  Click here for additional data file
Genes (36): CFHR2 HLA-DQB1 HLCS DOCK8 HGD BCKDHA IRF8 STAT5B PRF1 IVD ACSF3 GNMT RET GNS RFX5 QDPR C7 MVK SUOX NFKBIA KRAS HCFC1 MMAA IL17F IL1RN ADA RAG1 TYK2 SAR1B ABAT FLNA MALT1 TNFRSF13B TRAF3IP2 ACADVL AR

Column: CTI2-10-e1266-s001.docx-1-Genes_involved_in_the_panel_1
Caption: fulfilling the designated clinical inclusion criteria were identified as eligible for final analysis (Figure **1**)  Click here for additional data file
Genes (36): ARG1 DOCK8 ABAT C1R RTEL1 TNFRSF13B NR5A1 TRAF3IP2 HLA-DQB1 CFHR2 ACADVL KRAS DHFR FH PTPRC CFP PRF1 CPT1A IL17F AR NCF2 GNS MVK G6PD FLNA STAT5B ETFA DHTKD1 ERCC8 IRF8 RET HLCS RFX5 CD27 CLEC7A SAR1B

Column: CTI2-10-e1266-s001.docx-1-Genes_involved_in_the_panel_2
Caption: fulfilling the designated clinical inclusion criteria were identified as eligible for final analysis (Figure **1**)  Click here for additional data file
Genes (36): HSD3B2 TNFRSF13B RET FLNA PTPRC ABCB1 C1R TRAF3IP2 SAR1B DHTKD1 CPT1A ARG1 KRAS ICOS PNPO ITGB2 NBN IRF8 CD27 RTEL1 DHFR CLEC7A ABAT ERCC8 RFXAP G6PD SUCLA2 NR5A1 CFP DOCK8 FH STAT1 USB1 MMUT NCF2 ETFA

Column: CTI2-10-e1266-s001.docx-1-Genes_involved_in_the_panel_3
Caption: fulfilling the designated clinical inclusion criteria were identified as eligible for final analysis (Figure **1**)  Click here for additional data file
Genes (36): RFXAP ABCB1 ITGB2 SCN9A NR5A1 C1QA SERAC1 G6PD KRAS ETFA CD27 CFP DHFR ARG1 TLR3 ICOS SUCLA2 CPT1A AP3B1 MMUT NBN FH NCF2 CFD HSD3B2 ECE1 PTPRC DHTKD1 CLEC7A ERCC8 TK2 USB1 ABCC2 IL6 PNPO STAT1

Column: CTI2-10-e1266-s001.docx-1-Genes_involved_in_the_panel_4
Caption: fulfilling the designated clinical inclusion criteria were identified as eligible for final analysis (Figure **1**)  Click here for additional data file
Genes (35): ECE1 HSD3B2 MMUT ABCC2 STK4 CTH RFXAP SCN9A PMS2 AP3B1 SLC3A1 ITGB2 NR5A1 PNPO CFD CLEC7A GPHN DCLRE1C C4B ICOS SERAC1 TAP1 NAGS IL6 TK2 FAH SUCLA2 TLR3 C1QA ABCB1 STAT1 RNASEH2A CPS1 RNASEH2C LAMP2

Column: CTI2-10-e1266-s001.docx-1-Genes_involved_in_the_panel_5
Caption: fulfilling the designated clinical inclusion criteria were identified as eligible for final analysis (Figure **1**)  Click here for additional data file
Genes (38): ALDOB FAH BLM ITGB2 TAP1 DBH UNC13D RNASEH2C GATA2 DCLRE1C RNASEH2A ABCG8 NAGS TK2 IL10 PMS2 ALDH7A1 MECP2 AP3B1 GPHN ALDH4A1 KDM6A LRBA CARD11 ABCC2 CPS1 ABCB1 ECE1 TBX1 CTH STK4 HADH C4B SLC3A1 LAMP2 C1QA TLR3 IL6

Column: CTI2-10-e1266-s001.docx-1-Genes_involved_in_the_panel_6
Caption: fulfilling the designated clinical inclusion criteria were identified as eligible for final analysis (Figure **1**)  Click here for additional data file
Genes (38): FTCD LRBA IL10 CTH EDNRB TAP1 MECP2 GPHN C4B CARD11 NCR3 PIK3CD BLM ALDH7A1 NAGS IRF5 LAMP2 C1QA SMARCAL1 STK4 UNC13D TBX1 FAH RNASEH2A NLRP12 DBH ALDH4A1 ABCG8 HADH SLC3A1 RNASEH2C KDM6A DLD GATA2 AICDA ALDOB CPS1 IL2RA

Column: CTI2-10-e1266-s001.docx-1-Genes_involved_in_the_panel_7
Caption: fulfilling the designated clinical inclusion criteria were identified as eligible for final analysis (Figure **1**)  Click here for additional data file
Genes (37): CARD11 PIK3CD ALDH4A1 CD8A THBD ARX IKBKB UNC13D CFHR4 SMARCAL1 MVK HPD ALDOB AICDA IL10 TAP1 ALDH7A1 PRKDC CARD9 NCR3 TCN2 DLD GATA2 FTCD MECP2 ABCG8 MTR DBH NLRP12 IRF5 BLM GCH1 IL2RA KDM6A HADH BCAT1 EDNRB

Column: CTI2-10-e1266-s001.docx-1-Genes_involved_in_the_panel_8
Caption: fulfilling the designated clinical inclusion criteria were identified as eligible for final analysis (Figure **1**)  Click here for additional data file
Genes (37): TYMP CD8A EDNRB GLYCTK MVK HPD FTCD PSAT1 ARX CFHR4 PRKDC RRM2B MRE11 NLRP12 ABCG8 GCH1 CARD9 HGSNAT PCCB SRY TCN2 TTC7A PIK3CD IRF5 CORO1A NOP10 BCAT1 THBD NR0B1 XIAP MTR C2 AICDA IKBKB LCK BLM IL2RA

Column: CTI2-10-e1266-s001.docx-1-Genes_involved_in_the_panel_9
Caption: fulfilling the designated clinical inclusion criteria were identified as eligible for final analysis (Figure **1**)  Click here for additional data file
Genes (37): GLYCTK CORO1A NFKB2 MLYCD C2 NR0B1 CFHR4 GDNF CD79A ABCB4 GCH1 NOP10 IL23R PIK3CD TCN2 ARX MRE11 CD3E PRKDC PSAT1 XIAP CARD9 RRM2B ACTB TYMP MVK LCK IKBKB FOXP3 BCAT1 TTC7A MTR HPD PCCB HGSNAT SRY HMGCL

Column: CTI2-10-e1266-s001.docx-1-Genes_involved_in_the_panel_10
Caption: fulfilling the designated clinical inclusion criteria were identified as eligible for final analysis (Figure **1**)  Click here for additional data file
Genes (37): FOXP3 NR0B1 ABCB4 TYMP CFHR1 VPS45 GDNF CD3E IDH2 CASP8 STAT3 HGSNAT NOP10 CD79A PCCB GLYCTK ATP7B PSAT1 TTC7A IL23R SLC35C1 CSF2RA IKBKB LCK ASL IL10RB MLYCD MRE11 NFKB2 GATM HMGCL XIAP SLC2A1 ACTB RRM2B IFNGR1 SRY

Column: CTI2-10-e1266-s001.docx-1-Genes_involved_in_the_panel_11
Caption: fulfilling the designated clinical inclusion criteria were identified as eligible for final analysis (Figure **1**)  Click here for additional data file
Genes (37): MASP2 SLC36A2 IL10RB RBCK1 VPS45 ALPL CD40LG CFHR1 ABCB4 SLC2A1 CD79A ACADM STAT3 C8B CSF2RA PC JAK3 IL23R NOP10 TYMP IFNGR1 IDH2 ACTB EDN3 SLC35C1 POLE CASP8 HMGCL ASL CYP11B1 OPA3 TRIM37 C1QC GATM CD3E ATP7B NFKB2

Column: CTI2-10-e1266-s001.docx-1-Genes_involved_in_the_panel_12
Caption: fulfilling the designated clinical inclusion criteria were identified as eligible for final analysis (Figure **1**)  Click here for additional data file
Genes (37): RBCK1 POLE SPINT2 IDH2 ALPL STAT3 GATM SH2D1A VPS45 CYP11B1 TYMP IFNGR1 IL10RB ACADM C1QC CD40LG CD247 ASL ATP7B EDN3 ACAT1 RPSA OPA3 CASP8 CD79A MASP2 TRIM37 TRAF3 PC CFHR1 C8B SLC2A1 JAK3 GLUL PRKCSH CSF2RA SLC36A2

Column: CTI2-10-e1266-s001.docx-1-Genes_involved_in_the_panel_13
Caption: fulfilling the designated clinical inclusion criteria were identified as eligible for final analysis (Figure **1**)  Click here for additional data file
Genes (36): ALPL SH2D1A SLC36A2 CYP11B1 C1QC C8B SPR SPINT2 TRIM37 SPINK5 INPP5E JAK3 PRKCSH MASP2 ACADM UNG GCSH RPSA CASP8 HAX1 IL12RB1 CD247 TYMP ACAT1 ABCD4 OPA3 VPS45 IL10RB GLUL PC TAPBP FCN3 MTHFD1 TRAF3 CD40LG EDN3

Column: CTI2-10-e1266-s001.docx-1-Genes_involved_in_the_panel_14
Caption: fulfilling the designated clinical inclusion criteria were identified as eligible for final analysis (Figure **1**)  Click here for additional data file
Genes (37): TAPBP GLUL GCSH SRD5A2 FCN3 RPSA KMT2D SALL1 CIITA SPINT2 IL12RB1 CXCR4 CD40LG NRTN HAX1 CFB DBT SBDS CD247 ASPA PRKCSH PLCG2 SH2D1A HADHB RAC2 SPR IL10RA SPINK5 ABCD4 INPP5E UNG CBS POLG MMADHC MTHFD1 BTK C6

Column: CTI2-10-e1266-s001.docx-1-Genes_involved_in_the_panel_15
Caption: fulfilling the designated clinical inclusion criteria were identified as eligible for final analysis (Figure **1**)  Click here for additional data file
Genes (38): SEC63 SPR UNG CIITA MMADHC POLG SH2D1A SPINK5 SBDS HADHB ITCH SLC26A3 CYBB CBS ABCD4 MTHFD1 CXCR4 HAX1 BTK C6 PLCG2 SRD5A2 IL12RB1 FADD RAC2 IL10RA FOLR2 ASPA CFB TAPBP SLC22A5 INPP5E KMT2D GCSH SALL1 DBT MAGT1 NRTN

Column: CTI2-10-e1266-s001.docx-1-Genes_involved_in_the_panel_16
Caption: fulfilling the designated clinical inclusion criteria were identified as eligible for final analysis (Figure **1**)  Click here for additional data file
Genes (36): SLC22A5 TNFRSF1A C6 NRTN G6PC3 FOLR2 LPIN2 MMADHC HADHB BTK SLC26A3 SALL1 RFXANK SBDS SEC63 DBT KMT2D POLG CBS CYBB MTRR PTS PTPN11 ZBTB24 MAGT1 RAC2 CXCR4 FADD IKZF1 IL10RA UNC119 PLCG2 SRD5A2 IL12RB1 ITCH ASPA

Column: CTI2-10-e1266-s001.docx-1-Genes_involved_in_the_panel_17
Caption: fulfilling the designated clinical inclusion criteria were identified as eligible for final analysis (Figure **1**)  Click here for additional data file
Genes (36): G6PC3 MAGT1 UTP4 SMAD7 MTRR PHGDH ZBTB24 TNFRSF1A RFXANK MMADHC SLC22A5 LPIN2 PRODH SLC26A3 DNMT3B PTS FOXG1 UNC119 ORAI1 GCDH FADD STXBP2 SBDS PCCA PTPN11 CYBB MYD88 SLC46A1 CFI UROC1 CD81 MOCS2 SALL1 IL17RA IKZF1 NOD2

Column: CTI2-10-e1266-s001.docx-1-Genes_involved_in_the_panel_18
Caption: fulfilling the designated clinical inclusion criteria were identified as eligible for final analysis (Figure **1**)  Click here for additional data file
Genes (34): PRODH EPCAM SMAD7 MAGT1 MTRR PCCA STXBP2 ATM LPIN2 GCDH ZBTB24 PTS CD81 TMC8 NOD2 UNC119 UTP4 DNMT3B IKZF1 SLC46A1 FOXG1 IL17RA RFXANK CFI PTPN11 ORAI1 SLC2A2 SLC5A1 MYD88 PHGDH MOCS2 G6PC3 FADD UROC1

Column: CTI2-10-e1266-s001.docx-1-Genes_involved_in_the_panel_19
Caption: fulfilling the designated clinical inclusion criteria were identified as eligible for final analysis (Figure **1**)  Click here for additional data file
Genes (32): FOXG1 C9 ATM C1S WIPF1 PCCA SLC2A2 GAMT MOCS2 UTP4 D2HGDH PSTPIP1 CFI CD81 ORAI1 RFXANK SMAD7 GCDH PRODH IL17RA LAMTOR2 NOD2 EPCAM TMC8 SLC5A1 PHGDH DNMT3B MYD88 UROC1 TREX1 MEFV IRAK4

Column: CTI2-10-e1266-s001.docx-1-Genes_involved_in_the_panel_20
Caption: fulfilling the designated clinical inclusion criteria were identified as eligible for final analysis (Figure **1**)  Click here for additional data file
Genes (30): SLC5A1 SLC29A3 GAMT ABHD5 SLC6A19 SMAD7 WIPF1 IRAK4 TREX1 C1S DNMT3B FOXN1 AMT NAGLU KRT8 TMC8 IL6 C9 CD59 IGLL1 CYP21A2 PSTPIP1 LAMTOR2 GLUD1 NCF1 TBK1 D2HGDH TINF2 MEFV RHOH

Column: CTI2-10-e1266-s001.docx-1-Genes_involved_in_the_panel_21
Caption: fulfilling the designated clinical inclusion criteria were identified as eligible for final analysis (Figure **1**)  Click here for additional data file
Genes (35): SLC19A1 TINF2 SLC6A19 C4A ABHD5 CD59 IFNGR1 NOD2 KRT8 LAMTOR2 TMC8 OGDH MEFV IL6 PSTPIP1 ETFDH WIPF1 TBK1 SLC29A3 FOXN1 D2HGDH TH IL36RN ACVRL1 AMT GLUD1 C1S NAGLU NCF1 RHOH GAMT CYP21A2 IGLL1 TREX1 C9

Column: CTI2-10-e1266-s001.docx-1-Genes_involved_in_the_panel_22
Caption: fulfilling the designated clinical inclusion criteria were identified as eligible for final analysis (Figure **1**)  Click here for additional data file
Genes (33): PSTPIP1 RAG2 KRT8 IFNGR1 TBK1 NOD2 GLUD1 ETFDH IL36RN MASP1 SLC6A19 C8A OGDH SLC29A3 C4A AK2 GALK1 C1QB NCF1 CD59 ITK ACVRL1 SLC19A1 NAGLU CYP21A2 C9 PNP TH AMT ABHD5 RHOH IL6 TINF2

Column: CTI2-10-e1266-s001.docx-1-Genes_involved_in_the_panel_23
Caption: fulfilling the designated clinical inclusion criteria were identified as eligible for final analysis (Figure **1**)  Click here for additional data file
Genes (36): C8A SLC19A1 TINF2 IFNGR1 FBXL4 GALK1 IL36RN STIM1 CTLA4 BCKDHB MAT1A TH HADHA RAG2 COLEC11 AK2 ETFDH SERPING1 TCF3 FASLG ACVRL1 PNP ALDH6A1 NAGLU TNFSF12 C1QB C4A IL21R MASP1 CARD14 FOLR1 ACADS KRT18 OAT ITK IL6

Column: CTI2-10-e1266-s001.docx-1-Genes_involved_in_the_panel_24
Caption: fulfilling the designated clinical inclusion criteria were identified as eligible for final analysis (Figure **1**)  Click here for additional data file
Genes (36): PRSS1 SLC46A1 COLEC11 IL36RN HADHA CD40 ADAR ALDH6A1 OAT TNFSF12 ITK CTLA4 FBXL4 PRKCD BTD RAG2 MASP1 FASLG SLC25A4 KRT18 PNP C1QB C4A GALK1 STIM1 C8A PNPLA2 ACADS SERPING1 MAT1A ASS1 IL21R FOLR1 CARD14 BCKDHB TCF3

Column: CTI2-10-e1266-s001.docx-1-Genes_involved_in_the_panel_25
Caption: fulfilling the designated clinical inclusion criteria were identified as eligible for final analysis (Figure **1**)  Click here for additional data file
Genes (34): PRKCD FASLG BCKDHB TCF3 NHP2 SLC46A1 CFHR3 PRSS1 VPS13B SLC25A4 CARD14 IL21R OAT ALDH6A1 RAG2 FBXL4 RAB27A BTD BLNK SERPING1 FOLR1 KRT18 CD40 CTLA4 ACADS ASS1 PNPLA2 CEBPE HADHA COLEC11 PIK3R1 CHD7 MAT1A ADAR

Column: CTI2-10-e1266-s001.docx-1-Genes_involved_in_the_panel_26
Caption: fulfilling the designated clinical inclusion criteria were identified as eligible for final analysis (Figure **1**)  Click here for additional data file
Genes (34): ELANE BTD IL21R PRSS1 CEBPE BLNK ACP5 AHCY VPS13B CHD7 ASS1 PRKCD ISG15 RAB27A TAP2 MMADHC CR2 DGUOK PIK3R1 LMBRD1 IL10RA SLC46A1 TNFRSF13C HAL SLC25A4 ADAR CFHR3 DDC MCCC2 KRT18 NHP2 MOCS1 TAT RNASEH2B

Column: CTI2-10-e1266-s001.docx-1-Genes_involved_in_the_panel_27
Caption: fulfilling the designated clinical inclusion criteria were identified as eligible for final analysis (Figure **1**)  Click here for additional data file
Genes (35): CR2 ACP5 TAT PRKCD CHD7 NCF4 RAB27A IL10RA AHCY MMAB DDC MCCC1 DGUOK PIK3R1 PCBD1 BLNK TAP2 TNFRSF13C CFHR3 SAMHD1 ELANE LMBRD1 MCCC2 MMADHC MOCS1 CFH CYP17A1 RNASEH2B ISG15 CEBPE ADAR IRGM C5 UGT1A1 HAL

Column: CTI2-10-e1266-s001.docx-1-Genes_involved_in_the_panel_28
Caption: fulfilling the designated clinical inclusion criteria were identified as eligible for final analysis (Figure **1**)  Click here for additional data file
Genes (35): UGT1A1 CHD7 CFH NCF4 HSD17B3 IL10RA MCCC2 CR2 PCBD1 IRGM C5 ELANE LMBRD1 CD3D STX11 AHCY TNFRSF13C TAT SLC37A4 RNASEH2B SAMHD1 STAT2 MOCS1 CYP17A1 MMADHC TAP2 MMAB HAL DDC ACP5 MCCC1 NRAS CD79B DGUOK CFHR3

Column: CTI2-10-e1266-s001.docx-1-Genes_involved_in_the_panel_29
Caption: fulfilling the designated clinical inclusion criteria were identified as eligible for final analysis (Figure **1**)  Click here for additional data file
Genes (33): ACP5 TMC6 NRAS AASS ZAP70 BCAT2 C5 STX11 MMAB ETFB UGT1A1 SARDH RNASEH2B NCF4 CASP10 WT1 AUH HSD17B3 IKBKG IRGM SLC37A4 CD79B MS4A1 IL7R CFH CPT2 APOL1 STAT2 CD3D ERCC6 GLDC CYP17A1 IFNG

Column: CTI2-10-e1266-s001.docx-1-Genes_involved_in_the_panel_30
Caption: fulfilling the designated clinical inclusion criteria were identified as eligible for final analysis (Figure **1**)  Click here for additional data file
Genes (37): CD19 CASP10 ETFB HSD17B3 IKBKG IL7R MTHFR CFTR DKC1 CD79B ERCC6 BCAT2 CFH NCF4 ACAD8 GLDC STX11 MS4A1 STAT2 APOL1 ADAM17 SLC37A4 ZAP70 SP110 ALDOB TERT CPT2 AASS IFNG SARDH CFHR5 NRAS AUH WT1 BSND ATP7A TMC6

Column: CTI2-10-e1266-s001.docx-1-Neonatal_metabolism_panel
Caption: fulfilling the designated clinical inclusion criteria were identified as eligible for final analysis (Figure **1**)  Click here for additional data file
Genes (37): BSND BCAT2 AUH FERMT3 ZAP70 WT1 CD46 SARDH GFI1 ETHE1 CPT2 ETFB ATP7A CD19 IKBKG MS4A1 ADAM17 MPV17 RNF168 MTHFR SH3BP2 LYST CASP10 IL7R DKC1 AASS STAT2 ERCC6 CFHR5 SP110 ALDOB ACAD8 GLDC STX11 CFTR TMC6 TERT

Column: CTI2-10-e1266-s001.docx-1-Neonatal_metabolism_panel_1
Caption: fulfilling the designated clinical inclusion criteria were identified as eligible for final analysis (Figure **1**)  Click here for additional data file
Genes (35): MPV17 CFTR ADAM17 MCEE TERT CDKL5 GFI1 UNC93B1 CD19 IL2RG ALDOB CASP10 SUCLG1 FERMT3 WAS MTHFR ACADSB ADK BSND C8G SP110 SLC7A7 CD46 SLC7A9 CFHR5 LYST ETHE1 RNF168 IL12B MAOA NLRP3 SH3BP2 AIRE OTC MCM4

Column: CTI2-10-e1266-s001.docx-1-Neonatal_metabolism_panel_2
Caption: fulfilling the designated clinical inclusion criteria were identified as eligible for final analysis (Figure **1**)  Click here for additional data file
Genes (35): SLC7A7 CDKL5 APC FERMT3 PSMB8 C8G SLC7A9 UNC93B1 MPV17 TICAM1 ALDOB GFI1 IFNGR2 NLRP3 CD19 SGSH TRMU SH3BP2 SLC6A8 ADK ACADSB IL2RG FPR1 WAS CD46 OTC MAOA SUCLG1 AIRE ATG16L1 CTSC IL12B MCEE SP110 MCM4
